Paper: PMC12822425
Gene lists read by software from the paper's tables and supplementary files (Rummagene). Names were converted to human gene symbols, whatever the organism studied; row order is not kept.

Column: ADVS-13-e11947-s002.xls-Table_S1-Unnamed_1
Genes (116): IGFBP3, COXFA4L3, HPCAL1, FER1L5, NHERF1, PCK2, EI24, POF1B, PTGES, HKDC1, LAMTOR3, PLOD2, GLS2, CD14, ATG7, AKR1B10, LXN, BAZ1A, H3C1, VKORC1L1, SLC12A2, NPC2, KRT19, SUB1, HPGD, GPD2, BRD3, AKR1C2, LCLAT1, ANXA8L1, PALM2AKAP2, PKP4, AKR1B1, SLC67A1, AGR2, ANPEP, A1BG, DSP, SLC7A11, SUSD2, CD47, TMT1B, KRT8, ZFYVE19, ALDH3A2, KRT18, DHCR24, CXCL5, NXN, COTL1, ABCC2, TGM2, TPM2, PPIA, UCHL3, GCDH, ANXA4, CDCP1, AKR1C1, ATOX1, ALDH2, MYH9, HAX1, ICAM1, UGT1A9, TLCD1, AK4, GLS, PKP3, MRPL55, PECR, H3-4, UGT1A7, BANF1, FTH1, CERS6, PXN, SIGMAR1, ZYX, C3, PDLIM7, RDH10, SOD2, CDH2, LGALS3BP, MYL3, CA12, H3C15, FERMT2, KPNA3, CTSB, KIRREL1, CACNA2D1, VCL, TNS4, TPBG, NPC1, CPS1, PEA15, NFATC4, KRT81, RALYL, DERL1, NRF1, LPGAT1, ACO1, STAT3, TRAF2, COL18A1, GNG10, HACD2, P4HA2, SLC2A1, UGT1A1, ALDH3A1, TPM1
